Paper: PMC5815912
Source: Rummagene, which extracts columns of genes from supplementary tables. Genes are given as human symbols even where the study used another organism, and not in the table's order.

Column: v1.xml-Table_1-RBPs_altered_in_diabetes; v1.xml-Table_2-RBPs
Genes (5): CELF1 FTO IGF2BP2 LIN28A RBFOX2
